Paper: PMC11255314
Gene lists read by software from the paper's tables and supplementary files (Rummagene). Names were converted to human gene symbols, whatever the organism studied; row order is not kept.

Column: 41419_2024_6897_MOESM11_ESM.xlsx-Table_S3-Table_S3_Primers_for_qPCR_used_in_this_study
Genes (34): ELOVL5 ELOVL1 AGPAT4 LPIN1 AGPAT3 LPIN3 GPAT2 AGPAT2 ELOVL3 GPAT4 LAG3 GPAM CNOT12 FADS2 CD28 ELOVL4 ICOS AGPAT5 CNOT4 SCD ACACA GPAT3 ELOVL2 CD40LG FASN ELOVL7 HAVCR2 ICAM1 AGPAT1 TIGIT LPIN2 ACLY GAPDH ELOVL6

Column: 41419_2024_6897_MOESM13_ESM.xlsx-Fig_S3-Unnamed_2
Genes (25): ELOVL2 ELOVL6 GPAT3 FADS2 ACLY ELOVL1 ELOVL5 ELOVL7 ACACA CNOT12 AGPAT5 SCD AGPAT2 LPIN3 LPIN2 AGPAT3 LPIN1 GPAT2 AGPAT1 GPAM ELOVL4 ELOVL3 GPAT4 AGPAT4 FASN

Column: 41419_2024_6897_MOESM13_ESM.xlsx-Fig_S6-Unnamed_2
Genes (25): GPAT3 ACLY CNOT4 AGPAT4 ELOVL3 LPIN1 GPAT4 ELOVL5 GPAM AGPAT3 ELOVL6 AGPAT1 ELOVL2 ACACA FADS2 ELOVL1 ELOVL7 LPIN2 GPAT2 FASN LPIN3 AGPAT2 ELOVL4 AGPAT5 SCD
